Paper: PMC7605261
Gene lists read by software from the paper's tables and supplementary files (Rummagene). Names were converted to human gene symbols, whatever the organism studied; row order is not kept.

Column: supp_gr.268292.120_Supplemental_Table_S1.docx-0-Gene_Symbol
Caption: Supplemental Material
Genes (424): SIRT6 G2E3 STK31 UBE2I MTA3 HDGFL1 RING1 PHF3 HCFC1 WDR5 ASH2L PARP2 GTF2H1 PRDM7 RPA3 CBX5 RAG2 PHF5A PCGF6 EHMT2 PRDM1 MBD5 TDRD3 GTF2B PHC3 PARP1 BRD10 ELP4 BAP1 SETD5 HSPBAP1 HELLS TET3 CXXC1 SFMBT1 KDM5B TRIM24 SMYD4 UBE2E1 SP140L HDGFL3 HIF1AN MPHOSPH8 TRIM33 KDM5D KANSL1 AEBP2 SMYD2 TDRD10 HDAC6 PHF23 JADE3 PHF21A PCGF5 ASXL2 CHD4 PHF7 SMARCB1 SMARCA1 SIRT2 RNF2 TCF20 SETDB2 TP53BP1 NCOR2 SCML2 KMT2D HDAC1 CHD2 ATAD2B AIRE KDM6B KDM4C MARCHF5 SMYD3 HDAC5 BRDT ZMYND8 PHF20L1 HDAC11 SETD1B KDM2A CBX1 KDM6A PRDM10 ACTL6B SMARCE1 YY1 JADE2 DAXX PRDM8 SMYD5 SETD2 IWS1 TET2 ZCWPW2 PHIP FXR2 KDM4A CHD6 KDM4B KAT2A PADI2 KMT2B HDGF ARID2 EZH2 PRDM5 MBTD1 UHRF1 KMT2C UBR7 SUV39H2 KMT5A SCMH1 LBR KDM3A FBXW9 PRDM4 BRD4 HDGFL2 ATM SIRT7 MTF2 PCMT1 PHF2 SP100 NCOR1 KDM5A PHF6 MSL3 GATAD2A FBXO17 ING4 ING5 SGF29 JARID2 PRKAA2 H1-5 L3MBTL3 L3MBTL1 SIRT5 KMT5B SETMAR MSH6 RSF1 CTCF SETD4 KDM1B BPTF GTF3C4 PHC1 CHD1L ZCWPW1 MLLT6 CECR2 CBX3 KDM8 PHF12 NCOA3 KMT2E CHD1 PBRM1 SND1 ARID1A CHD7 PHF1 GADD45A USP22 CBX6 MBD2 ATF7IP SMARCC1 PCGF2 H1-2 MECOM TDRD7 ASXL3 KAT6A KMT2A TDRD1 ATAT1 KDM7A PCGF1 BOP1 TDRD5 TRIM28 MEN1 EP400 GTF2F1 SMARCA4 RIOX2 PRDM6 PADI4 NSD3 BAZ2B EZH1 ING2 CBX7 BRD7 PWWP2B CDYL KAT2B SMARCC2 HDAC8 NSD2 PRDM13 SP110 CHD8 KAT7 DIDO1 USP51 SIRT1 PHC2 RBBP5 BRWD1 KDM1A PYGO2 FBXL19 PADI1 ASXL1 PRMT6 AKAP1 TCF19 SMARCA5 KMT5C PRMT7 PRMT2 ATRX DPF3 L3MBTL2 ZMYND11 FKBP2 WDR82 PRMT1 SIN3A PRDM14 FKBP5 CHD5 KDM4D TET1 EP300 RNF20 PHF19 PHF10 HDAC3 PADI6 AFF1 DOT1L MBD4 PHF8 TAF3 INO80 AICDA RTF1 CREBBP ASH1L TRIM66 KAT8 SMYD1 PADI3 KDM4E DPF1 CARM1 DPY30 H3C2 BAZ1B AFF4 MBD3 JMJD8 TAF1L PAF1 PHF11 USP27X ATR PRMT8 RBBP7 TDG CHAF1B HDAC4 RAI1 SETD3 HIRA MORF4L1 SIN3B UBE2A SSRP1 PHRF1 MTA1 BRD2 KAT6B ARID1B ERCC5 BRPF1 MECP2 SMARCD1 BRD9 BRWD3 PYGO1 BRD3 MTA2 SCML4 KDM5C SMARCA2 EPC1 RPH3A PRDM2 HNF1A INTS12 GATAD2B SFMBT2 DPF2 PHF21B KDM2B NAP1L2 CBX2 ELP3 POLE3 SMNDC1 PAXIP1 ING3 PRKCD MLLT10 ZGPAT PHF14 HR MBD1 SETDB1 POLR2B SETD6 CHD3 PRMT5 IDH2 PRDM12 ACTL6A PHF20 FBXO44 RPS6KA5 UTY SMARCD2 PRDM15 CSTL1 RBBP4 DNMT3B DNMT1 PPARGC1A GLYR1 PRDM11 CLOCK NCOA1 KAT5 CHRAC1 UHRF2 TDRD6 KDM3B NAP1L3 SUV39H1 CBX4 SP140 PRDM9 EHMT1 HDAC9 DNMT3L FMR1 RNF217 HDAC2 HAT1 JMJD6 H2AZ1 PRKAA1 BRD8 ATAD2 ING1 CDYL2 JMJD1C SIRT4 PRMT3 BRPF3 TDRKH EED ORC1 RNF17 TDRD9 SRCAP HLTF SATB1 AURKB HDAC7 L3MBTL4 EPC2 JADE1 PSIP1 FKBP1A PHF13 IDH1 TCEA1 SIRT3 NSD1 TDRD12 BRD1 DMAP1 BAZ1A SETD1A H3-3A SETD7 SUPT16H PRDM16 HDAC10 ARID4B CHD9 ARID4A CBX8 SMARCD3 CHAF1A SHPRH BMI1 RNF40 RIOX1 UBE2B BAZ2A TAF1 GADD45B DNMT3A SUZ12

Column: supp_gr.268292.120_Supplemental_Table_S9.docx-0-Unnamed_0
Caption: Supplemental Material
Genes (15): SRCAP AFF1 EP400 PHC3 MBD5 DNMT3L ARID1B RTF1 KMT2A SETD7 KAT2B HDAC2 SUV39H1 KAT6B JMJD8

Column: supp_gr.268292.120_Supplemental_Table_S3.docx-0-Supplemental_Table_S3_Top_10_ERGs_exhibiting_genetic_and_expression_aberrations_in_each_of_33_cancer_types_1
Caption: Supplemental Material
Genes (107): NCOA3 CHD7 BRD8 TET2 DNMT3A SETD2 PAXIP1 CHD5 ARID2 FBXO17 JMJD1C TDRD5 HNF1A PRDM13 MECOM BRD1 H1-5 BAZ2B DIDO1 ASXL1 CECR2 HDAC5 PWWP2B CHD4 CTCF ARID1A ATM CHD3 HCFC1 SMARCA2 MEN1 PRDM9 SMARCA4 EP400 DNMT3L SRCAP HDAC9 TAF1 PADI3 BOP1 NSD1 JADE2 KDM6B KDM6A PHF3 BPTF ATAD2B KMT2D KMT2C GATAD2A ATF7IP EP300 KMT2B BAP1 SUZ12 ING1 PRDM12 IDH1 STK31 TET1 IDH2 CBX8 MBD5 CHD8 H3C2 BRWD3 CREBBP BRD4 BRWD1 NCOR2 PADI1 MLLT6 RAG2 KDM7A ASH1L KAT6A L3MBTL3 BAZ2A TAF1L ARID1B ASXL3 EZH2 SFMBT2 CBX2 NCOR1 DNMT1 CHD2 DNMT3B PHF6 CXXC1 H1-2 PADI6 ATRX JADE3 CHD6 KMT2A KDM5C ATR MECP2 BAZ1B TDRD6 KDM5B KAT6B KDM4B CHD9 PBRM1 CSTL1

Column: supp_gr.268292.120_Supplemental_Table_S3.docx-0-Supplemental_Table_S3_Top_10_ERGs_exhibiting_genetic_and_expression_aberrations_in_each_of_33_cancer_types_3
Caption: Supplemental Material
Genes (167): ACTL6A ARID1B DPF3 SETDB2 DMAP1 KMT2C MBD4 DOT1L HDGFL1 SP140 PCGF5 SMARCB1 MTF2 CHD3 EZH2 WDR82 NCOR1 GADD45B HIF1AN SIRT2 SHPRH KMT2E MPHOSPH8 PHF10 RNF217 ACTL6B PCMT1 BRPF1 RNF17 HLTF BRD7 CXXC1 PRDM15 SCML4 PHF5A SP100 PPARGC1A RPH3A SMARCD3 SFMBT1 TRIM28 L3MBTL4 CHAF1B CDYL2 SP140L MBD3 JMJD1C CHD9 KDM6B BRWD1 PRDM6 L3MBTL3 BAP1 PHC3 KMT2B PRDM7 KAT6A HDAC10 PRMT1 L3MBTL2 PRDM2 MBD1 FBXO17 PADI1 H3C2 CTCF SIRT6 ELP3 H1-2 SP110 PADI2 PWWP2B PHF7 TRIM66 JARID2 KDM4A BRD10 ATM SMYD4 AURKB ATR CBX7 UHRF2 PCGF6 ZCWPW1 CECR2 PBRM1 TAF1L CHD5 ASXL3 PAF1 PRMT2 TDRD1 KDM4D MBD2 ASH2L ING2 PRKAA2 KMT2A HIRA AICDA RTF1 SMARCC1 HSPBAP1 CBX6 KDM1A FBXO44 FXR2 HELLS TRIM24 GTF2H1 CDYL PHIP EED PRMT7 SIRT1 HDAC2 TRIM33 TDRD3 GTF2B PRDM10 SMNDC1 ARID1A PRMT6 CHAF1A PHRF1 PHF21B HDAC1 PHF23 MECOM DPF1 TCF20 BRD1 PRDM13 NAP1L3 PSIP1 PHF13 H1-5 BRDT SMYD1 AIRE GTF2F1 TDRD12 ORC1 SETD6 KDM4C PHF11 PAXIP1 DNMT3L UBE2E1 ZCWPW2 SMARCA2 EP300 KAT2B ING3 KAT6B HR SIRT3 SETD2 PRKCD GADD45A TET1 PRDM1 RAI1 SND1 NAP1L2 KDM4E

Column: supp_gr.268292.120_Supplemental_Table_S3.docx-0-Supplemental_Table_S3_Top_10_ERGs_exhibiting_genetic_and_expression_aberrations_in_each_of_33_cancer_types_5
Caption: Supplemental Material
Genes (138): DPF2 PRDM6 CTCF PADI1 UHRF2 CDYL2 NAP1L3 PHRF1 SETD5 PHF21B TP53BP1 HDAC3 SMARCC1 PRDM10 WDR82 BRD8 ING2 NCOR1 MPHOSPH8 HDAC5 SCML4 SP100 RNF217 RTF1 HDAC4 CHD1L L3MBTL4 MBD1 TRIM33 ARID2 PRMT1 DOT1L PRDM7 PBRM1 BAP1 UBE2B SP110 BRWD1 PHF7 SMARCD3 KAT6A INO80 ZCWPW2 PHIP KDM4C BRD3 BRD2 PADI2 SETMAR KAT2B NAP1L2 PAXIP1 HDAC2 EED EZH2 JARID2 BRWD3 HDAC11 KDM6A PRDM16 SATB1 PHF23 BRDT SHPRH ATRX PRMT6 ASXL3 EHMT1 PRDM13 GADD45B FMR1 PCMT1 DMAP1 HR JMJD8 CBX6 CHD5 TET1 CHD3 SIRT3 FXR2 KDM4E SIRT1 GADD45A AURKB PRDM2 AFF4 KAT6B MSL3 TDRD3 CBX7 KMT2C KMT2A PHF10 EZH1 TRIM66 MBD5 PADI4 HDAC8 SUPT16H BRD10 UBE2E1 CXXC1 SETDB2 SP140 FBXO44 PADI3 PRMT7 SP140L PHF13 ARID1B PADI6 BRPF1 SMARCE1 MTA1 CDYL ATM ARID1A RPS6KA5 MBD2 DAXX SMARCA2 JMJD1C PSIP1 HDAC10 PHF11 KDM4D L3MBTL3 KDM3B ELP3 ASH2L BRD1 ING5 TRIM28 MBD3 PRDM1 ZMYND11 SETD2

Column: supp_gr.268292.120_Supplemental_Table_S3.docx-0-Unnamed_7
Caption: Supplemental Material
Genes (126): SMYD4 SMARCE1 CBX3 SND1 MBD1 TP53BP1 KAT5 MORF4L1 NSD3 POLE3 PHRF1 BRD8 CHD1L EP300 AFF4 PHF23 PCMT1 PRMT7 HIF1AN PHF20L1 CBX7 HAT1 INTS12 CXXC1 ELP3 ARID4A PRDM2 RTF1 PHF5A CTCF SSRP1 SMARCD1 INO80 GTF2F1 PHF2 MLLT10 CHD1 BAZ2B BRD10 ASH2L SUZ12 ZMYND11 RBBP5 BRD7 YY1 SETD5 ERCC5 ARID1A KDM3B CHAF1A MPHOSPH8 PRMT5 PAXIP1 CHD8 BRD4 TDRD3 WDR5 SIRT3 TRIM33 PCGF6 UBE2I UBE2B MEN1 TAF3 PHF10 PRMT2 HDAC3 SETD2 BRD1 UBR7 CHD3 SETDB2 RING1 PHF3 SUPT16H EPC1 ATR RNF40 EED PRKCD GLYR1 SMARCC1 BRPF1 KMT2E RSF1 KDM4C PHF13 KDM5C RBBP4 GTF2B BAZ1B CDYL MTF2 KDM4A DPF2 USP22 IWS1 FXR2 NCOR1 SETD6 MBD2 PRDM4 SMNDC1 PBRM1 SMARCB1 TDRD7 TCF20 BAP1 EP400 SCMH1 EHMT1 GTF2H1 UBE2E1 PRMT6 HDAC1 L3MBTL2 BRD2 ARID1B HELLS POLR2B SETD4 SMARCA2 RNF20 SETD3 SIRT1 HDAC2

Column: supp_gr.268292.120_Supplemental_Table_S3.docx-0-Unnamed_9
Caption: Supplemental Material
Genes (115): CARM1 CHD7 ARID4B RNF17 CBX3 ZMYND8 MBTD1 DNMT3B HDGFL1 TDRD5 ASH2L BAZ2A ASXL1 STK31 TDRKH HLTF PRDM10 HDAC7 KMT2C ATR NCOA3 PHF14 ARID2 HDAC9 CBX2 HSPBAP1 ATAD2 NSD1 ATF7IP BOP1 KDM3B SIRT4 JARID2 KMT2E CXXC1 MBD4 ACTL6B H3-3A PHC1 PHC3 BRD9 MECOM ATM PRMT8 ACTL6A KDM5B SMARCD3 RNF2 PRDM6 JMJD6 SMARCD1 NAP1L1 SND1 SETD1B AEBP2 CHAF1B SMARCC2 TDRD12 DNMT1 ZCWPW1 UBE2B RBBP5 PHF20L1 KAT7 MBD2 BAZ1B SIRT7 SMARCA4 ZGPAT PHF20 RPA3 AICDA AFF4 CHD6 CHD4 GATAD2B ELP3 HR PRDM14 KDM5A BPTF BRWD1 SMYD3 SMYD2 BRD8 EZH2 TRIM24 CBX8 ASH1L PAXIP1 PARP1 CHD1 TCEA1 PYGO2 CDYL LBR SMARCD2 AKAP1 CBX5 KMT2D RAI1 PRKAA1 L3MBTL1 ING4 PRDM9 CHRAC1 CLOCK DIDO1 KMT2A HDAC3 TDRD10 ING3 HDGF SETDB1 CBX4

Column: supp_gr.268292.120_Supplemental_Table_S3.docx-0-Unnamed_11
Caption: Supplemental Material
Genes (130): SND1 CLOCK HCFC1 KDM5A BRPF1 PRDM6 SMYD3 UBE2B DNMT1 NCOA3 CECR2 AKAP1 BRWD1 H3-3A RAI1 PHF12 TDRD10 SETD5 LBR DPF1 PRDM15 PHC3 PARP1 ATF7IP CBX4 ATM KDM4B ASXL1 BRD4 MECOM PHC1 PHF20L1 BOP1 MECP2 ATR AIRE DIDO1 BAZ1A PRKAA1 SMYD2 PAF1 POLR2B PHF20 FBXO17 RNF2 ZGPAT TDRD12 KDM1B TCEA1 BRD9 JARID2 KAT7 MBTD1 ACTL6A RBBP5 KDM3B ATAD2 CHRAC1 DOT1L SMARCD2 KAT6A CBX1 GATAD2B BAZ2A PYGO2 AICDA SIRT7 TDRD5 MBD2 PRDM7 HLTF SETDB1 USP22 CBX8 AEBP2 HDAC3 HDAC11 BPTF MBD3 BRD8 SMARCD3 CHD1L EHMT1 ATAT1 DNMT3B KMT2B KMT2A CHD6 ACTL6B TAF3 CHD7 HDGFL1 KMT2C EZH2 SIRT2 DNMT3L MBD4 TRIM24 TDRKH CHD1 CBX2 ZMYND8 CHD4 NSD1 PRMT8 PRDM9 CHAF1B SMARCA4 KDM5B L3MBTL1 HSPBAP1 SMARCE1 ING4 SIRT5 ASH2L RNF20 CDYL SETD4 EP400 ING3 NCOR1 ARID2 ASH1L PRDM14 AFF4 ARID4B HDGF BRD3 CARM1 PRMT2

Column: supp_gr.268292.120_Supplemental_Table_S3.docx-0-Unnamed_13
Caption: Supplemental Material
Genes (136): SIRT7 TDRD5 ACTL6A PYGO2 BOP1 LBR BAZ2A CHAF1B KDM7A NCOA3 RPA3 TCEA1 ARID4B BRD2 GLYR1 SETD4 CHD1L PRDM9 ATM GATAD2A RBBP5 UBE2B PAXIP1 BRPF3 CARM1 ORC1 KAT5 RNF40 JADE3 ATR BRD7 H1-5 PAF1 MECOM USP22 MPHOSPH8 EZH2 CHRAC1 PHF20 MTA2 KAT6A ATAD2 FBXO17 JADE1 PHF1 PHF20L1 CHD7 WDR5 SP140 EP400 NSD1 BRD4 HLTF SIRT4 SETDB2 KDM2B KAT2A ZMYND8 GATAD2B PRMT8 GTF2F1 SIRT5 H1-2 JADE2 DNMT3B CBX5 MBD2 POLE3 SMARCD1 HDAC9 HDAC1 BAP1 EZH1 ING3 TAF3 TDRKH PRKAA1 PCMT1 KDM4B ASH1L H3-3A DAXX KDM5B ELP3 RING1 DIDO1 BRD9 BRD3 L3MBTL1 JMJD6 TRIM28 SMYD3 SND1 FKBP1A CBX3 SETDB1 SMARCD3 TDRD12 ATAT1 HDAC3 HDGF JARID2 CHAF1A SMYD2 BRPF1 PHF5A CDYL ZCWPW1 PARP1 PHF21B PRDM4 HDAC7 PHF14 ASH2L SETD3 BAZ1B USP51 STK31 SMARCD2 PRDM14 BRD1 TRIM24 SIRT2 KDM3B ZGPAT AKAP1 KDM5C HDAC10 BRDT PHC3 ASXL1 MBD4 MECP2 GTF2H1 FXR2 BRD8

Column: supp_gr.268292.120_Supplemental_Table_S3.docx-0-Unnamed_15
Caption: Supplemental Material
Genes (43): CBX2 PRDM12 H1-2 H3C2 PRMT8 PRDM7 UHRF1 ACTL6B PRDM13 PADI1 PRKCD PRDM9 ATAD2 PRDM4 TDRD1 HDAC9 DNMT3L RNF17 EZH2 CSTL1 ORC1 DNMT3B HELLS AURKB TCF19 RPH3A CHD5 AICDA BRDT STK31 DPF1 TDRD5 HDGFL1 PRDM1 HNF1A BOP1 PADI6 SETMAR PHF21B MECOM PADI3 H1-5 CHAF1B

Column: supp_gr.268292.120_Supplemental_Table_S3.docx-0-Unnamed_17
Caption: Supplemental Material
Genes (61): PHF21B AICDA PPARGC1A SMARCA2 RNF17 KDM4E SFMBT2 CECR2 SCML4 ZCWPW2 NAP1L2 L3MBTL4 PADI1 LBR SMYD1 PADI3 PRKAA2 PRDM11 IDH1 GADD45B KDM8 KAT2B ACTL6B PADI2 PRDM5 DPF3 TDRD9 PRDM8 ASXL3 DNMT3L RPS6KA5 SETD7 PRDM6 RAG2 KDM6B PYGO1 TDRD1 PRDM7 PRMT8 NCOR1 PRDM16 TDRD6 SATB1 UTY CBX7 HDAC4 JADE1 RPH3A AIRE GADD45A SMARCD3 TDRD5 MECOM NAP1L3 TDRD10 HDAC6 PADI4 CHD5 FBXO17 FKBP5 PRDM14
